Source: Rummagene, which extracts columns of genes from supplementary tables. Genes are given as human symbols even where the study used another organism, and not in the table's order.

Genes (16): CTSB CD74 CDO1 DPEP1 ALOX15 COX7A1 CD82 ACVR1B CXCL10 CAVIN1 BCL6 BRD7 BAP1 ATG3 ATF3 ABCC1
Column: 13062_2026_956_MOESM2_ESM.xlsx-Supplementary_Table_1-Supplementary_Table_1_List_of_95_ferro-aging-related_genes_FARGs

Genes (16): EGR1 FOSL1 FBXO31 E2F3 HBP1 ERN1 EDN1 EPHA2 DUOX1 DYRK1A DPP4 E2F1 EMP1 EPHA4 GMFB EBF3
Column: 13062_2026_956_MOESM2_ESM.xlsx-Supplementary_Table_1-Unnamed_1

Genes (16): IL6 HMOX1 IFNG HERPUD1 LACTB KLF6 HIF1A IRF7 IRF1 IGFBP7 IL1B HMGB1 KDM6B KEAP1 IRF9 ICA1
Column: 13062_2026_956_MOESM2_ESM.xlsx-Supplementary_Table_1-Unnamed_2

Genes (16): NOX4 MEN1 LIFR LPCAT3 LGMN NR2F2 MAPK1 NUAK2 MAP3K14 LOX MPO NR1D1 NLRP3 LCN2 MCU MAPK14
Column: 13062_2026_956_MOESM2_ESM.xlsx-Supplementary_Table_1-Unnamed_3

Genes (16): PPP2R2B SETD7 RBM3 PTGS2 SAT1 SMARCB1 PRKD1 PDE4B RUNX3 SLC1A5 SNCA SMURF2 SLAMF8 S100A8 PADI4 PTBP1
Column: 13062_2026_956_MOESM2_ESM.xlsx-Supplementary_Table_1-Unnamed_4

Genes (15): SOCS2 WNT5A TBX2 TNFAIP3 TXNIP SOCS1 TLR4 SOD1 SP1 TFRC WWTR1 ZEB1 YAP1 SPATA2 TNFAIP1
Column: 13062_2026_956_MOESM2_ESM.xlsx-Supplementary_Table_1-Unnamed_5

Genes (1077): SFTA2 MATN2 PROM1 REEP6 RANBP3L PCK1 SLC6A19 SHISA3 TMEM116 MYORG NRK ALDOB HOXA7 GPRC5A GLOD5 TMEM52B CCNP COL4A5 MPC1 MT1H FRAS1 PHYHIPL CLMN PODXL CYFIP2 SLC22A8 ANKRD9 NR3C2 CRYL1 ANKRD2 ANGPTL1 KLHDC7A MAGI3 AQP1 APOD SPINK1 TSPAN33 CLDN14 ALAD RBP4 SSC4D LLGL2 SMIM5 ATP12A KCTD1 EGR1 HUNK DEGS2 KLK7 ACTRT3 STAP1 UQCRC1 GPC4 TRPV6 TGFBR3 MFHAS1 INPP5J TMEM72 HPD PLA2G4F RNF212B CSDC2 PROM2 PRMT6 SEMA4A LRRC2 PLCXD3 ASAP3 SYNE4 ARMH4 FAM169A CDH3 NHSL3 MYH10 STAC2 PCSK1N GPC5 PELI2 PPARGC1A PRSS8 SYPL2 AREL1 NDNF HIGD1A PHGDH FOLR1 IGSF11 DNER F3 GPR27 BLNK BEX4 NUAK2 CLDN8 VWA5A SCPEP1 GPR155 CKB FBXO2 KCNJ1 FAM81A GHITM VWA7 UQCRFS1 HRG ATP1B1 ARNT2 TOX CBR1 CADM4 L2HGDH CALCA MISP KDF1 IGSF3 IL33R ERMP1 CPVL NDRG2 SIM2 CCDC160 SH2D4A NHLRC4 COL4A4 PLCG2 ACSF2 APLP2 HYKK FXYD4 ATP9A KLK6 SOSTDC1 ATP5MC3 PKHD1 CLDN4 DCDC2 SLC9A3 SLC26A7 IRS1 PLAAT2 SLC29A2 ST14 PRKAR2B MYO6 TMPRSS2 HSPA8 ACADM VDR SORL1 LYPD6B CYP2B6 SERPINA6 RDH10 TLCD1 TCEAL2 GABARAPL1 FGF1 CLIC5 LRRC19 ABLIM1 SIM1 NOS1 PDZRN3 FOXQ1 HEPACAM2 SMTNL2 ALX1 ACADSB EMCN FRG2C KNG1 ATP6V0A4 PFKFB2 EFHD1 NCOA7 LDHB DDN KCNQ1 SDHD ALDH6A1 PFN2 FAM151A CLDN16 CDKL1 CYP26B1 DNAJC6 APEH SFXN2 AMPH TMEM125 SLC44A4 CYP27B1 SFRP1 APOC3 SMIM32 HS6ST2 PIK3C2G VEPH1 GCNT4 PTGR1 INSYN1 HOXD8 AKR7A3 CCN2 CA10 PPP1R1A TSPYL5 RBM47 PALM RASSF10 CYP4A11 HS6ST1 PRKCQ SLC25A5 SLC27A4 CKMT2 PALS1 CARMIL1 ETNK2 RALYL TSPYL1 UST MT1F EEIG1 FBLN1 ALDH1A2 BDKRB2 ADK HAO2 TNNC1 CADPS2 EPS8L1 FABP1 MYH14 FAM3B BSND MRPS6 PTGFR IGF2BP2 ATP6V1A KRT19 SLC22A12 PCYT2 LTF ADGRF3 PLA2R1 RASSF8 NR0B2 BDH1 GAS1 AQP2 SLC22A7 HIBCH VTCN1 NEDD4L GSTM3 AGXT TMT1A S100A6 PKIA RAB29 PAPPA PACRG EGF MAP6 CLCN5 SLC7A8 LIPH ALDH1L1 HOXB5 MYL3 CMTM4 SLC25A35 NAPSA LARGE2 DIRAS1 TRIB1 ALDH5A1 VWA8 SLC52A3 PIP4K2C MBOAT2 LYNX1 CXADR ATP8B1 TENT5B KITLG ASB15 AIF1L PRRG2 GRB14 PAQR7 EVC UCHL1 SOWAHA RNF150 ERICH4 HIBADH MRPL33 DES MCCD1 PRDM16 SPOCK1 TSPAN1 TFCP2L1 ABAT FOXA3 WDR72 GRAMD1C PRODH2 RERGL RGN NAP1L2 PHYH PRDX3 ANGPTL3 ELF3 PRRG1 PCCB MARVELD2 KIT TOX3 SGPP1 SELP LARS2 SLC5A2 ACAT1 SYNGR1 UPK1B FOXI2 MAMDC2 HSD11B2 G6PC1 SOWAHB SLC13A3 ADAMTS16 PBX1 SLC12A3 HSP90AA1 GMPR ELF5 HOXB6 CTDSPL GOT1 NIPAL1 MT1X NAPEPLD PRSS35 WWC1 FLRT1 NUDT10 ESRP2 TMEM86A CORO2B ANXA3 RHCG MAP3K15 FGFR2 MISP3 S100A2 SMIM10L2B APCDD1L NPY5R CGNL1 NFASC SUCLG2 ACP3 SUCLG1 ENPP6 CLDN7 CTH DSP SORD NPY1R JUP FMO5 SLC34A3 SHROOM3 MUC1 SELENBP1 CAB39L MOB1B KCNK13 PLXNB1 TMEM178A TMEM45B LRATD2 SLC9A2 PRKCA WFDC2 DEPTOR PTGER3 STRA6 WLS CDO1 CADM1 USP2 C3orf85 TUBB2B TLN2 CAPN6 BEX2 MTURN SH3GL2 MYO5B KCNJ13 TWSG1 ERBB2 CAPN5 GCGR SVIP CYP4F3 ECRG4 PRLR TBC1D9 ATP5F1B BEX1 TRIM2 F11 CBLC ENAM CLCNKA RBP2 PLCL1 SCARA3 CHGB PRR15L USP46 DACH1 LZTS3 DYNLL2 GGT6 SLC48A1 RPRM TFAP2B SLC13A1 NEBL CNTN3 CCDC8 TMC4 ESRP1 SYNE2 PDHA1 MYOZ1 ACOT12 PLPP4 EPCIP MAP9 HPCAL4 C1orf226 ERP27 KLHL13 UXS1 KLK1 PIPOX TFAP2A SCGB1D2 CLMP GRB7 SCOC LGR4 MMUT ABHD17C PCP4 PRR35 SOST BAG1 IYD PTPN13 PARM1 PARD3B SCD5 CHAC1 CFAP126 MEST SDC1 TSPYL4 SLC14A1 TMEM207 BICDL1 ABTB2 OPHN1 MFAP3L PTGER1 ITGB6 OLFM4 EPN3 MOXD1 NDUFS1 SLC38A3 CASR SLC16A5 LGI2 ADAMTSL2 CCL21 ATP6V0D2 NAV2 JMY KCNJ12 MIOX PLAT CCDC186 SLC36A2 OVCH2 CLNK SPX CPEB4 BEX5 SLC9A4 SLC5A3 CRABP2 SLC43A2 PEBP1 PCK2 MAL PAX8 DCN AFM IRX2 DHRS11 FGL2 PLEKHA6 MRO TMEM174 AZGP1 MACROD1 SLC25A4 PTPRO CYP17A1 GP2 HOMER1 GALNT3 HOGA1 FGF9 GPAT3 GAL3ST3 AVPR2 SUSD1 IGFBP2 COL4A6 GPM6B TAGLN3 MT1M PAK6 ARG2 ST6GAL1 TMEM38A COXFA4 AGMAT CYP24A1 CAPS DUSP9 ESRRG ALS2CL SEMA3G FREM1 SORT1 GRIK5 SERPINA5 SLC16A12 DTX1 KCNJ10 PPP1R1B CRABP1 GLB1 SVEP1 ASPDH TYRP1 CR2 MYO3B EMX1 HPGD CYP4A22 EPHX2 TUBAL3 EPB41L4B ADAMTS15 CNKSR1 SUSD4 DAO OVOL1 FUT3 PSAT1 CCDC181 ILDR1 PDGFRA AP1M2 PNP DUSP15 CHRDL1 CDH16 FOS PDP2 NAALADL2 AQP3 NECTIN4 SLC4A11 SCCPDH CEACAM1 PANK1 DCAF11 PIGR DPP6 EHF SORCS2 DPEP1 ANO5 IDH2 CNGA1 TACSTD2 SGK2 SLC20A2 BTC EVPL TNFRSF11B FBLN5 NTN4 SHISA2 CPAMD8 ITM2C DIO1 ACOT11 ST3GAL4 GLRB ENOX1 FOXI1 BSPRY TMPRSS4 NHSL1 WNK1 KLHL3 TSPAN6 SLC25A33 CHDH PLA2G4A B4GALNT2 CLDN10 GOLM1 MCCC1 FMO4 LNX1 NPHS1 PPM1K FHOD3 AQP6 MTTP TCF21 C3orf52 COBL LAPTM4B APOO ADTRP KCNJ15 KL ABTB3 PLEKHB2 TMEM164 PTH1R AHCYL2 CRHBP TMEM25 HOXB7 CCBE1 C7 USP53 IRF2BPL LMX1B DMKN SLC14A2 ALAS1 SDC4 NAP1L3 SPOCK2 DBT CA2 ARHGAP24 SAT2 SSTR5 PIP5K1B PROC FRK GLRX5 CTSV COBLL1 WNT7B PPM1H CPN2 NNT ALDH8A1 ADRA2C MAL2 ITLN1 TYRO3 ANK3 CYP4F2 MAOA LCN2 ANXA9 EPCAM GRHL2 ASS1 PGM5 SLC38A4 TBC1D14 ABCA8 SLC33A2 NINL FYB2 STUM CROT WNT9B CTXN3 MUC15 PHYHD1 PLS3 SLC25A25 CD82 BTG2 TMEM245 SCNN1B WNK4 DNASE1L3 PLEKHB1 APOH FLRT3 BEX3 B4GALNT3 PRKD1 AMFR CXCL12 SLC4A9 MT1E PLPPR1 NELL1 C16orf89 BPHL MXRA5 AKIRIN1 PRELP KIF13B GATA2 C2orf15 CTNNAL1 FAM171A1 HYAL1 MAPK4 ADH1B GPC3 LAMC2 SREBF2 TUBB2A PROZ CGN CHL1 RHOBTB3 ITPR2 AK3 DDC ATP6V1G3 CLCNKB CTF1 PLAU FCAMR RHBG SLC30A2 PFKM RAP1GAP MECOM DLD GOT2 CNTN1 TMEM213 FA2H PRR15 LURAP1 SCIN ALDH1B1 TRAM1L1 HADH HSPB7 THSD4 FOXC1 MFAP4 ABO QPRT CWH43 GPRC5B MTMR10 PDHB NTRK2 NR4A3 PLG TIMP3 RASL11A POMGNT2 KLHL14 SPTBN2 TREH SLPI ASAP2 SOD3 SLC47A2 MPPED2 FAM180A SLC4A1 CYCS SLC12A1 TNNI1 COL26A1 S100A14 GLTP OGDHL TBC1D4 GDF15 RALGPS1 RALBP1 CEL GATA3 DDAH1 LDHD PAQR5 PC MELTF SYNJ2BP RAB11FIP4 CDS1 DNASE1 EYA4 ACOX2 GJB1 ZHX3 HOXB8 RAB25 TEK SLC13A2 TSPAN8 AMBP EPB41L5 EPHA1 UPP2 SLC25A30 CYS1 VAV3 OAT PCCA ACSM3 ANK2 SLC43A1 CYP8B1 RAP1GAP2 MT1G PVALB HOXD10 BCAM G0S2 ZMYND12 ACSL1 GPD1L RASD1 TMEM61 METRNL NPNT NR4A1 HIF1A ASPNAT COL9A2 ALDH4A1 GALNT17 ADH6 HOXB9 THRB FREM2 SCNN1G GLDC SRGAP3 MSI2 CYSTM1 GATM FAM167A MAB21L4 UGT8 MYO10 TM7SF2 RAB11FIP1 RNF152 FRMD7 CRB2 MME DAG1 CCL11 CA8 CLDN19 ATP6V0E2 SEMA3B ZNRF3 SLC2A12 GSTO2 CYP39A1 SEMA6D LRBA LUM FBXO21 MRAP2 THSD7A ESRRB DMRT2 NUPR2 PROX1 CALB1 CLSTN2 SACK1B SLC22A6 TRNP1 MPP7 COL4A3 SCAMP5 ZDHHC2 GPHN PBLD IPO13 BCL2L10 C1orf210 LHX1 KLRG2 TST ADH1C WT1 AOC1 GGACT PRPS2 NCCRP1 NUDT4 VGLL1 OCLN PAPPA2 FBP1 CTSH CNP GPD1 TJP3 FDX1 OVOL2 RDH12 PAH ERBB4 IRF6 MFSD6L AKAP3 MUC13 MRGPRF SLC22A13 AUH CHP1 TBX3 GNG7 APP SLC60A1 ADGRF1 C1orf116 ACSL4 MAN1C1 FOXJ1 PRSS22 ACAA1 H1-0 SCNN1A ATP1A1 LDLR ATP6V1H DCXR ABCA4 PPL SCGB2A1 SMIM24 ABCB1 GABRP SLC19A2 BMPR1B PTGES FAM222A FECH LMO3 CAT ERVMER34-1 PI16 SHMT1 GCAT ATF3 ECHS1 CDH1 NPHS2 GABRA2 RIOX2 SLC15A2 SCRN1 FAM107A RAMP1 MAN1A1 PTPN3 LAD1 RAPGEF3 SLC7A13 DUSP26 IGFBP5 C14orf132 HMGCS2 PDE1A DPT NXPH2 PTGS2 TCIM PODXL2 CYP1B1 AFAP1L2 PADI2 ATP6V1C2 XPNPEP2 SUCNR1 SPNS2 BCKDHB HACD3 RPS6KA6 LYPD6 LIX1 DIRAS3 SAMD12 VAT1L OXCT1 SERPINA4 SLC34A1 KCNJ16 ATP5F1A CDC50B GALM NTNG1 PEPD DNAJC11 CDKL2 L1CAM PNMA8A LMO7 SLC26A4 KRT7 CA4 SYT7 ENPP5 AGR2 SLIT2 PALM3 CDKN1C KLF5 AOX1 NCS1 HSPA2 MARVELD3 ISLR TPD52L1 OXGR1 MMP7 PARD6A SLC16A7 CTXND1 IRX1 LRRN2 UMOD BMP7 PXK ALB COL14A1 BMP6 ARL4D SLC39A4 CLDN11 PCDH1 FOLR3 UGT3A1 DEFB1
Column: 13062_2026_956_MOESM2_ESM.xlsx-Supplementary_Table_4-Supplementary_Table_4_Differentially_expressed_genes_DEGs_identified_from_the_TCGA-KIRC_cohort

Genes (871): ELMO1 RPL22L1 AKNA RAB42 CYTH4 SPATA18 GAL3ST1 SEZ6L2 PDIA5 IFNGR2 C5orf46 SLC2A3 MYO9B PNMA2 CDK18 CSF1R FBXO17 PLAAT3 BIRC5 RNF149 LAIR1 C3AR1 LINGO1 FABP6 CD37 IL2RG PLOD3 PLA1A EFNA1 DLX5 ENPP2 CD300A ANGPTL2 SLC16A3 MYO3A MYC SIGLEC10 PROS1 TNFSF9 CD2 OSCAR NRARP FLT1 PSTPIP1 TYMS SPAG4 GOLGA8A SLC1A3 CYRIA TGFBI NKG7 EXOC3L1 IGFBP3 HSD3B7 RPS19 AFAP1L1 LENG8 TCIRG1 EPO CD6 SH3BP2 MMP11 ANXA13 LST1 SLC15A4 CSPG4 BIRC7 FRZB ADGRA2 ATG16L2 SLC1A4 ARHGAP30 SNX20 CST7 VCAM1 C2 SLA2 FSTL3 HAVCR1 METTL26 COX4I2 BCL2A1 TEX11 COL4A2 APLN TOP2A VWF NOTCH3 JAG2 TAPBP DEF6 CES3 TGM2 FMNL1 RNASET2 HAVCR2 TMEM44 GZMA P4HA2 LILRB4 SLAMF7 TSPAN4 TMEM140 CTSW LPCAT1 GPR183 HS3ST2 VEGFA HRH2 ANXA1 TRIM9 CD8A COL15A1 NFKBIE RGS14 HILPDA FABP5 RIN3 LCP1 JCHAIN MYDGF MSC CORO1C MS4A6A CD72 ARHGEF6 LCAT IFI44L CTSZ GRIK3 CD200 CP SFXN3 PTHLH ADM SAMHD1 SLC39A14 HSF4 KRABD3 MT3 MASP1 C1QTNF6 TRADD DEGS1 PABPC1L PLEKHO1 CXCL11 ENO2 ARL4C CD53 BMP1 SASH3 RASSF2 PRUNE2 CORO1A DOK3 MYO15B ZNF395 ITGA4 GIMAP4 PLA2G7 LILRB1 CMTM3 IKZF1 ARID5A SPSB1 CD7 SH2B3 F2RL3 PALD1 TMEM91 CCR5 CD276 CX3CR1 LAT2 CD48 GBP5 ITGA5 TPSB2 PHKA2 PHYKPL GZMK ADAMTS10 ARRB2 MAF GUCY1B1 HLA-B RGS10 SQOR BAX IDO1 EGLN3 LPIN3 TMCC1 GRB10 ARHGAP42 SLC6A3 ITGB2 PFKFB4 FOLR2 LILRB2 EVI2A H3C10 P2RY1 HAPLN3 PNCK BTNL9 CD300LF SEMA3F C5AR1 CCNL2 RASA3 KCNE4 SLC28A1 UNC5B HLA-DMB LOXL2 TGFA SERPINA1 VAV1 MAPK8IP3 MICALL2 NFKB2 CD44 FAM78A TYROBP P2RX7 GLIPR1 FDXR FCGR2C LGALS12 GPR15LG PXDN CD27 APOBEC3C STRA8 EBI3 IGSF6 ADSS1 IKZF3 GIMAP7 MSR1 ETS1 ALDOC EOMES NT5DC3 CCDC88B PSMB10 TSPAN18 PARVG ABI3 IL10RA OR51E1 FABP7 INSR SLC17A3 RASSF4 FKBP11 PLIN2 OLFML2A ACLY NDRG1 RFLNB SERPINH1 CCL18 GABRE PAG1 EDN1 EMILIN2 CTHRC1 FCER1G COLGALT1 RIMKLA STMN3 TRIB3 RCN3 ACKR3 JAK3 LILRB3 BST2 SAP30 RAB37 PCED1B DOC2A P4HB CCL4 FBXL16 GZMH IRF7 HEYL IFI27 CD84 SLFN13 COL8A1 MS4A7 SLC29A4 TMEM176A MICAL1 TUBB6 TNFAIP6 EXOC3L4 NOL3 NXPH4 AVPR1B APOBEC3G ENPP3 GJC1 FTH1 RUNX1 CDT1 CD3E CD40 IFFO1 AIF1 INHBB MPEG1 TPSAB1 CCL20 LGALS1 VCAN BBC3 CXCL9 FYB1 TRPV2 ADA ABLIM3 CCND1 CHST15 MAP4K1 APOC1 GZMM KISS1R ACTG2 SNX33 TRPM2 SEMA6A ALOX5 IFI16 ALPK2 HLA-DQA1 PTAFR QRFPR RAC2 PPFIA4 HSPA6 CREB3L3 BARX2 HMOX1 TMEM233 HPCAL1 VMP1 REG1A CD163 SLC17A4 TBXAS1 PTPRE GMFG ANG OLFML2B HLA-DQB2 PTTG1 APOBR NPTX2 PREX2 ARHGDIB SLC5A1 ADAMTS2 SEMA5B HLA-DPB1 UBE2L6 LOX CDKN2C SERPINE1 ASPHD1 ICAM1 DGKD PLK2 EVL PGGHG NOTCH4 CAV2 NRP2 BTN3A2 IL4I1 SNX10 CASP4 MMP9 ANXA4 BTBD16 EHBP1L1 NNMT TLR2 HLA-DQA2 PYGL RASAL3 FSCN1 BHLHE41 SIGLEC8 SCARB1 CD36 SLC17A9 BCL6B NGF LCP2 IL2RB PGF HLA-DRB5 CDH6 FJX1 CCL4L2 LZTS1 GABRD PFKP FCGR2A MYO1G MNDA CD96 PLOD2 CPA3 CSTA CD247 FPR3 LY96 FGG PLEK ANKZF1 GM2A SLC6A8 NEK6 OSMR DEPP1 CD5 SPON2 LSP1 LTB4R CHST13 SLC43A3 CDCA7L PXDC1 CES4A TRIM14 CXCR3 IRX3 C1orf162 SLC37A2 NPDC1 CGREF1 PRF1 NFAM1 CEMIP2 C4A LAMA4 CEBPB SLA APOL2 COL5A2 CD86 CDCA2 GIMAP2 MATCAP1 C1QL4 USH1C SIT1 CFAP96 HIGD1B NCF2 TMC8 MAP7D2 LPXN TAF1D CCL28 TIMP1 SMPDL3A RUNX3 CDH4 PRDX4 CFD SLCO2B1 GNLY CD52 COL6A2 SLC9A9 HLA-G RASD2 IL7R PLXND1 ALKAL2 COXFA4L2 C3 GRAMD1A SERPINB9 CCL5 CYBB IL18BP CXCR4 CD300C SCARF1 TTYH3 HLA-A LRRC75B COL23A1 IL32 ESM1 LDHA OAS2 C4B POU5F1 GAL3ST4 SLC2A5 TNFRSF4 FPR1 SELPLG RHEX ISG15 SLC15A3 AOAH HCLS1 PLEKHG2 PSMB9 P4HA1 PMEPA1 PLOD1 HLA-DMA SDS PPP1R18 ITGAL PPDPFL RGS5 ARRDC2 HTATIP2 CAV1 PHLDA3 VASH1 FHL1 ST8SIA4 HLA-DQB1 ZNF692 CAVIN3 TNFSF13B ARHGAP45 LY86 SPINK13 CYP2J2 ERO1A PLD4 GPR4 STC2 THEMIS2 SLFN11 DDIT4 IL20RB ZNF83 NLGN1 GUCA2B HAPLN1 PLXDC1 CSF3R CIMAP1B NMB VIM BTK PLAUR LDLRAD3 GAS2L3 DDX39B TREM2 TMT1B PDLIM1 EIF4EBP1 EMB ARHGAP9 ITGAX PCSK6 CLRN3 KLRB1 PREX1 CDHR5 RGS19 ACAN CLK4 CCNA2 TBC1D10C TNFAIP2 FGR CARD16 FASLG GBP1 SCGN TYMP MMP14 CTSS PDK1 DGKZ APOLD1 LPAR5 TNFAIP3 SH2D2A GZMB KCNE3 CD248 MTMR11 LY6E COL3A1 CDHR1 MET EFHD2 SCD PTPRC ARHGAP25 ANO4 PPP1R13L PECAM1 CXCR6 MILR1 EGFR EDA2R GJA1 MTCL1 RTP4 MS4A4A SPRY4 BATF CDKN2A TAP1 LGALS9 SPN MZT2A PPP1R3B ASF1B MAP3K14 CLEC2D HSPB8 PIK3R5 FCGR1A C1QA FAM246C STAC3 RRAD CD74 BIN2 COL4A1 RPS2 AEN PPP1R3C LOC102723407 FCGR3A LIMD2 HK2 DNAH11 EHD2 PML GLIS1 CLEC18B SAA1 C1QC ANO1 IFI44 CLMB COL1A2 DIPK2B NFKBID RELB GPR176 IKBIP LAPTM5 SIRPA PLEKHO2 CD1D NGFR CAPN12 PRIMA1 PLVAP CASP1 ABCG1 TRIM22 FKBP10 CYGB EMP3 CD4 CDH5 LAG3 ORAI3 CDKN2B GDF6 VSIR APBB1IP APLNR ITGAM DDB2 BTN3A3 DLL4 SPARCL1 FN1 SPARC APOL1 LRRC25 TENM1 TLCD3A TAGAP KSR1 CARD11 VAMP5 RNASE6 MYEOV FOXJ3 HLA-DPA1 HLA-DRA CYP3A5 MCHR1 PYCARD CYBA SCN1B PLCB2 NETO2 FXYD5 C1QL1 DIRAS2 COL27A1 VSIG4 MCAM ADAMTS4 INPP5D IL4R NRP1 RARRES2 TGFB1 BTN3A1 CLEC14A SEMA6B PRDM1 TLR3 ZAP70 ANGPT2 CSNK1E PROCR PSMB8 KCNK3 LHFPL2 ISG20 ADORA3 MYOCOS MYBL2 BIRC3 BAIAP2L2 COL1A1 GRAMD4 INF2 EXOSC5 NID1 AHNAK2 AXL ADAP2 CLEC2B OAS1 DOK2 AGER WAS STAMBPL1 LMBR1L POFUT4 HFE POSTN GPSM3 FAM193B EBF2 HES4 CLEC7A NCKAP1L TMEM92 FATE1 FERMT3 SCN4B CHST11 CD14 TNFRSF10B PCDH17 ENPEP COL5A3 TMEM200A E2F1 PDCD1 WIPF1 GPR34 BNIP3 TNFRSF1B HK3 NLRC5 CCND2 SLC2A1 MLKL SLC27A3 P2RY13 YBX3 FCN3 IL15RA SEL1L3 CXCL10 LMNB1 GMIP ADAMDEC1 GGTA1 FHOD1 TIPE2 STX4 MAP4K4 RASSF5 SCG2 FSTL1 SPI1 SPRY1 PDGFD NRBP2 SLC16A1 PTP4A3 LYZ GBP2 EVI2B PILRA LGI4 FZD1 RGS1 TNFRSF14 HLA-F TMEM45A UBE2C MEF2C MAP3K7CL TPX2 CD70 C1QB SIGLEC1 CCDC85B SIRPG CD3G ANGPTL4 CXCL13 ETV7 ATP11A VWA1 DOCK2 HHLA2 TUBA3D RHBDF2 COL5A1 DPP9 MARCKS SHMT2 KCNJ2 HCK S100A8 ADGRE5 BTBD19 TLR7 DYSF CD3D GJA4 RGCC ABCC3 AGT NCF4 LPAR6 MYO1F VWCE TMSB10 HLA-DRB1 STAB1 CA9 OR2I1 SIGLEC9 SLAMF6 ABCA1
Column: 13062_2026_956_MOESM2_ESM.xlsx-Supplementary_Table_4-Unnamed_2

Genes (7): ATF3 CD74 CDO1 CXCL10 DPEP1 E2F1 CD82
Column: 13062_2026_956_MOESM2_ESM.xlsx-Supplementary_Table_5-Supplementary_Table_5_The_21_ferro-aging-related_differentially_expressed_genes_ferro-aging-related_DEGs

Genes (7): HMOX1 LOX HIF1A LCN2 EDN1 EGR1 IRF7
Column: 13062_2026_956_MOESM2_ESM.xlsx-Supplementary_Table_5-Unnamed_1

Genes (7): S100A8 RUNX3 PTGS2 MAP3K14 NUAK2 PRKD1 TNFAIP3
Column: 13062_2026_956_MOESM2_ESM.xlsx-Supplementary_Table_5-Unnamed_2

Genes (9): E2F1 S100A8 PRKD1 IRF7 CD82 CXCL10 LOX DPEP1 EGR1
Column: 13062_2026_956_MOESM2_ESM.xlsx-Supplementary_Table_6-Supplementary_Table_6_Hazard_ratios_HRs_and_p_values_for_the_9_model_genes_in_the_TCGA-KIRC_training_cohort; 13062_2026_956_MOESM2_ESM.xlsx-Supplementary_Table_7-Supplementary_Table_7_Hazard_ratios_HRs_and_p_values_for_the_9_model_genes_in_the_E-MTAB-1980_validation_cohort

Paper: PMC13794580
